Gene lists read by software from the paper's tables and supplementary files (Rummagene). Names were converted to human gene symbols, whatever the organism studied; row order is not kept.

Genes (23): ABCD3 CDH1 CHDH CLDN3 CLDN4 CTPS2 DDR1 ELF3 ENG FOXA1 FZD3 GSTM1 HBEGF IARS2 IVD KRT19 MYO6 PCSK6 SLC27A4 SPINT1 SRR STAT5B TGFB1I1
Column: nihms815638.nxml--Unnamed_2
Caption: membrane, cellular amino acid metabolic process, and very long chain fatty acid catabolic process (**Table 2**)  Summary of selected genes significantly deregulated in Ccn6fl/fl mammary tumors and in human metaplastic carcinomas. *Average gene expression ratios (log2-transformed) between the human and mouse tumorsHumanDDR1CDH1ENGFZD3HBEGFFOXA1SPINT1TGFB1I1ELF3KRT19MYO6PCSK6CLDN3CLDN4GSTM1STAT5BCHDHSRRIARS2CTPS2IVDABCD3SLC27A4

Paper: PMC5398917
